Source: Rummagene, which extracts columns of genes from supplementary tables. Genes are given as human symbols even where the study used another organism, and not in the table's order.

Genes (7): ALDH1A3, ALDH2, LGR5, HPRT1, GAPDH, PROM1, ALDH1A1
Column: 12885_2018_Article_4572.nxml--Gene
Caption: Primers used for PCR a qPCR are listed in the Table **1**  Sequences of primers used for PCR and qPCRALDH1A1ALDH1A3ALDH2LGR5CD133MDR1nanogHPRT1GAPDH

Paper: PMC6003038
